Paper: PMC13523777
Source: Rummagene, which extracts columns of genes from supplementary tables. Genes are given as human symbols even where the study used another organism, and not in the table's order.

Column: SC-OLF-D6SC04475A-s001.pdf-6-Nucleus; SC-OLF-D6SC04475A-s001.pdf-9-Nucleus; SC-017-D6SC04475A-s001.pdf-6-Nucleus; SC-017-D6SC04475A-s001.pdf-9-Nucleus
Genes (5): C3, HSPB8, C2, C4A, RLN2

Column: SC-OLF-D6SC04475A-s001.pdf-6-Nucleus_1; SC-OLF-D6SC04475A-s001.pdf-9-Nucleus_1; SC-017-D6SC04475A-s001.pdf-6-Nucleus_1; SC-017-D6SC04475A-s001.pdf-9-Nucleus_1
Genes (6): C9, C12orf57, C5, OCA2, C6, C7

Column: SC-OLF-D6SC04475A-s001.pdf-52-H4; SC-017-D6SC04475A-s001.pdf-52-H4
Genes (10): C7, C12orf57, C9, OCA2, C4A, C2, C5, C6, C3, HSPB8

Column: SC-OLF-D6SC04475A-s001.pdf-60-C3; SC-017-D6SC04475A-s001.pdf-60-C3
Genes (6): C6, C9, OCA2, C4A, C7, C5
